Source: Rummagene, which extracts columns of genes from supplementary tables. Genes are given as human symbols even where the study used another organism, and not in the table's order.

Genes (5): C2, C3, C4A, C5, C6
Column: msystems.01339-23-s0001.pdf-1-Clade

Paper: PMC11338264
